Paper: PMC10547748
Source: Rummagene, which extracts columns of genes from supplementary tables. Genes are given as human symbols even where the study used another organism, and not in the table's order.

Column: 41598_2023_43883_MOESM1_ESM.docx-20-Code; 41598_2023_43883_MOESM1_ESM.docx-21-Code; 41598_2023_43883_MOESM1_ESM.docx-22-Code
Caption: seed corn, 25% of refined sunflower oil, and 71% of crude sunflower oil (Fig. **S1**)  Supplementary Information
Genes (6): OPRK1 KAZN PCNT LBR PLK3 EVC2
